Paper: PMC12516017 (part 1 of 2)
Gene lists read by software from the paper's tables and supplementary files (Rummagene). Names were converted to human gene symbols, whatever the organism studied; row order is not kept.

Column: ECE3-15-e72283-s002.xlsx-Table_S8-Unnamed_1
Genes (193): ADCY1, ADCY2, ADCY3, ADCY4, ADCY5, ADCY6, ADCY7, ADCY9, AFG2A, AFG2B, AIG1, AKT1, AKT2, AKT3, AR, ARRB1, ARRB2, ATF4, BABAM2, CACNA1C, CACNA1D, CACNA1F, CACNA1G, CACNA1H, CACNA1I, CALM1, CALM2, CALM3, CALML4, CALY, CAMK2A, CAMK2B, CAMK2D, CAMK2G, CATSPERG, CCDC7, CDC42, CDNF, CGA, DBH, DRD1, DRD4, DRD5, EGR1, ELK1, EQTN, ESR2, FAM170A, FAR1, FAR2, GABBR1, GABBR2, GAPDHS, GGN, GMCL1, GNA11, GNAQ, GNRH1, GNRHR, GPER1, GRB2, HBEGF, HCN2, HCN3, HRAS, IHO1, ITPR1, ITPR2, ITPR3, JUN, KCNJ11, KCNJ3, KCNJ5, KCNN1, KCNN2, KCNN3, KCNN4, KISS1R, KRAS, LHB, MAK, MAP2K1, MAP2K2, MAP2K3, MAP2K4, MAP2K6, MAP2K7, MAP3K1, MAP3K2, MAP3K3, MAP3K4, MAPK1, MAPK11, MAPK12, MAPK13, MAPK14, MAPK3, MAPK7, MAPK8, MAPK9, MEA1, MEIOC, MMP14, MMP2, NRAS, NSG1, ODR4, OMP, PARM1, PHTF2, PIK3CA, PIK3CB, PIK3CD, PIK3R1, PIK3R2, PIK3R3, PLA2G4A, PLA2G4D, PLA2G4E, PLA2G4F, PLCB1, PLCB2, PLCB3, PLCB4, PLD1, PLD2, PMEPA1, PRKACA, PRKACB, PRKCA, PRKCB, PRKCD, PRKCG, PRKCQ, PROSER2, PTK2B, RAF1, SGO1, SHOC1, SLC6A3, SOHLH1, SOS1, SOS2, SPATA1, SPATA13, SPATA2, SPATA20, SPATA21, SPATA24, SPATA25, SPATA2L, SPATA31D1, SPATA32, SPATA33, SPATA46, SPATA6, SPATA6L, SPATA7, SPATA9, SPATC1, SPATS1, SPATS2, SPATS2L, SPECC1, SPECC1L, SPEF1, SPEF2, SPEM1, SPEM2, SPESP1, SPIN1, SPIN4, SPMIP7, SPP1, SRC, SRM, STPG1, STPG3, STPG4, STRBP, SYCE1, SYCE1L, SYCP1, TEX11, TMEM95, VAPA, VAPB, VIPAS39, ZP1, ZP2, ZP3, ZPBP, ZPBP2

Column: ECE3-15-e72283-s002.xlsx-Table_S11-Unnamed_1
Genes (2467): A1BG, AAK1, AARS2, ABAT, ABCA13, ABCB1, ABCC1, ABCC11, ABCC4, ABCC9, ABHD10, ABHD16A, ABL2, ABLIM2, ABR, ABTB2, ACAD9, ACO1, ACOT7, ACOT9, ACP5, ACSBG1, ACSL3, ACSL4, ACTN1, ACTN2, ACVR2B, ADAM12, ADAM19, ADAMTS17, ADAMTS2, ADAMTS4, ADAMTS5, ADAMTSL1, ADCK1, ADCY7, ADGRB3, ADGRD1, ADGRE1, ADGRG1, ADGRL1, ADGRL3, ADGRL4, ADK, ADORA1, ADORA2A, ADPGK, ADRA1A, ADRB1, ADRB2, ADTRP, AFAP1L1, AFF2, AFG2A, AFTPH, AGAP1, AGAP3, AGBL3, AGMO, AGO2, AGPAT3, AGPAT4, AGRN, AHI1, AHNAK, AIMP2, AIPL1, AK3, AKAP10, AKAP13, AKT3, ALDH1A2, ALDH1A3, ALDH3A2, ALDH3B2, ALDH4A1, ALDH7A1, ALG13, ALG9, ALK, ALKAL2, ALOX12, ALOX15, ALOX5, ALPK2, ALPK3, ALPL, AMD1, AMH, AMN, AMPD2, AMPD3, AMZ1, ANAPC1, ANGPTL6, ANHX, ANKFY1, ANKRD11, ANKRD17, ANKRD24, ANKRD27, ANKRD29, ANKRD33B, ANKRD53, ANKRD6, ANKRD65, ANKS1A, ANKS6, ANO1, ANO6, ANO7, ANOS1, ANTKMT, ANTXR2, ANXA5, AOX1, AP1B1, AP1S2, AP2A2, AP3B1, AP3B2, AP3D1, AP5B1, APBA1, APBA2, APBB2, APLP1, APP, APPBP2, AQP1, ARF1, ARFGEF3, ARHGAP21, ARHGAP23, ARHGAP24, ARHGAP26, ARHGAP31, ARHGAP36, ARHGAP39, ARHGAP6, ARHGAP8, ARHGEF1, ARHGEF10, ARHGEF10L, ARHGEF12, ARHGEF16, ARHGEF18, ARHGEF19, ARHGEF25, ARHGEF28, ARHGEF3, ARHGEF37, ARHGEF4, ARHGEF6, ARHGEF7, ARID1B, ARK2C, ARL4C, ARNT2, ARPC2, ARPC5, ARSG, ARX, ASAH2, ASAP1, ASAP3, ASB3, ASCC2, ASIC2, ASMTL, ASPH, ASXL1, ASXL2, ATCAY, ATF1, ATP11C, ATP13A2, ATP1A3, ATP2B4, ATP5ME, ATP6V0A2, ATP6V1C2, ATP8B1, ATP8B3, ATP9B, ATRN, ATRNL1, ATXN2L, ATXN3, ATXN7L1, AUH, AUTS2, AVEN, AZIN2, B3GLCT, B3GNT3, B3GNT8, B3GNT9, B4GALNT2, B4GALNT4, B9D1, BACH2, BAG5, BAHCC1, BAIAP2, BAIAP3, BANK1, BANP, BARHL1, BARHL2, BBOF1, BBS5, BBX, BCAP31, BCAR3, BCAS3, BCKDHA, BCL11B, BCL2, BCL2L14, BCL3, BCL6B, BCL9, BCL9L, BCOR, BCORL1, BEGAIN, BEND4, BEND6, BEND7, BEST4, BEX3, BFSP1, BHMT2, BICRA, BLK, BMAL1, BMERB1, BMP7, BMP8A, BMPER, BMPR1B, BOD1, BOK, BOLA3, BOP1, BPNT2, BPTF, BRCC3, BRD2, BRD3, BRF1, BRINP2, BRINP3, BRSK2, BTBD19, BTBD9, BTD, BTLA, BTN1A1, C1QL1, C1QTNF1, C1QTNF4, C1RL, C2CD4C, C3, CA1, CA10, CA5A, CA5B, CAB39, CABLES1, CACNA1B, CACNA1C, CACNA1D, CACNA1H, CACNA1S, CACNA2D1, CACNA2D4, CACNB3, CACNG3, CADM4, CALD1, CALHM6, CALM3, CALML4, CALY, CAMK1G, CAMK2B, CAMK2N1, CAMK2N2, CAMKK2, CAMTA1, CAP2, CAPN11, CAPN2, CAPN5, CAPRIN1, CAPZB, CARD8, CARM1, CARMIL1, CASKIN1, CASQ2, CAST, CASTOR1, CASZ1, CAT, CATSPERE, CATSPERT, CAVIN1, CAVIN2, CBARP, CBFA2T3, CBS, CBX2, CC2D1B, CC2D2A, CCBE1, CCDC120, CCDC124, CCDC166, CCDC170, CCDC175, CCDC185, CCDC186, CCDC40, CCDC57, CCDC69, CCDC71, CCDC80, CCDC85A, CCDC92B, CCDC93, CCIN, CCN4, CCNA1, CCNL2, CCR10, CCR6, CCSER1, CCSER2, CD151, CD177, CD6, CD74, CD8B, CDA, CDC25B, CDC42BPB, CDC42EP4, CDC5L, CDCA7L, CDH11, CDH13, CDH15, CDH22, CDH23, CDH4, CDHR1, CDHR5, CDK17, CDK18, CDK19, CDK20, CDK2AP2, CDK5R1, CDK5RAP2, CDK6, CDK8, CDKL4, CDKN1C, CDO1, CDRT4, CDS2, CDX2, CEBPE, CELF2, CELF3, CELF4, CELF6, CELSR1, CEMIP2, CENPE, CENPF, CENPP, CENPV, CEP104, CEP43, CERCAM, CERK, CERS1, CERS2, CES3, CFAP20DC, CFAP45, CFAP61, CFAP74, CFAP91, CFD, CFHR5, CFL1, CFP, CHCHD3, CHD3, CHD6, CHD7, CHKA, CHL1, CHN1, CHRAC1, CHRDL1, CHRM3, CHRM4, CHRNB1, CHRNE, CHST11, CHST14, CHST2, CHST7, CHST8, CINP, CIPC, CKAP2, CLCN1, CLCN5, CLDN10, CLDN11, CLDN19, CLDN23, CLEC16A, CLEC4G, CLIC5, CLIP1, CLIP4, CLMP, CLN3, CLN6, CLN8, CLPTM1, CLSTN1, CLSTN2, CLYBL, CMIP, CMSS1, CMTM3, CMTM4, CMTM5, CMTM7, CNDP1, CNGB1, CNKSR2, CNKSR3, CNOT3, CNST, CNTN4, CNTNAP2, CNTNAP5, CNTROB, COG5, COL11A1, COL13A1, COL15A1, COL16A1, COL19A1, COL23A1, COL25A1, COL26A1, COL4A2, COL4A4, COL5A1, COL6A5, COL8A1, COL8A2, COLEC12, COPS7B, COQ8A, CORIN, CORO6, COTL1, COXFA4L2, CPAMD8, CPED1, CPNE4, CPNE7, CPNE8, CPPED1, CPSF7, CPT1A, CPZ, CRACD, CRB2, CREB5, CREG2, CRHBP, CRHR2, CRISPLD2, CRLF2, CRTAC1, CRTAP, CRTC3, CRYBG2, CSF2RB, CSMD1, CSMD2, CSMD3, CSNK1G2, CSPG4, CSRP2, CTDP1, CTDSP2, CTIF, CTNNA3, CTNNBIP1, CTNNBL1, CTPS1, CTSD, CTSH, CTSZ, CTTNBP2, CTXND1, CUEDC1, CUL4A, CUX1, CUX2, CWF19L2, CXCL12, CXCL16, CXXC5, CYSLTR2, CYTH1, CYTH3, DACH1, DACH2, DACT2, DAG1, DAGLA, DAPP1, DAW1, DBNDD1, DBNDD2, DBP, DCLK1, DCLK2, DCTN2, DDR1, DDX3X, DDX46, DECR1, DEF6, DEF8, DENND1B, DENND3, DERL1, DGKZ, DHX32, DHX57, DIAPH3, DIDO1, DIPK1B, DIPK2B, DISC1, DKK3, DLG1, DLG2, DLGAP1, DLGAP2, DLGAP3, DLGAP4, DLK1, DLL1, DLL4, DLST, DLX3, DLX6, DMD, DMGDH, DMPK, DMRT1, DMRT2, DMRTC2, DNAAF3, DNAH10, DNAH17, DNAH2, DNAH9, DNAI2, DNAJA4, DNAJB11, DNAJC19, DNAJC6, DNASE1, DNLZ, DNMT3B, DNMT3L, DOCK10, DOCK11, DOCK3, DOCK4, DOCK5, DOCK6, DOCK9, DOK6, DOK7, DOP1B, DOT1L, DPEP1, DPF3, DPP10, DPP6, DPP7, DPYSL3, DRC11, DRC5, DRD2, DRD4, DRP2, DSCAM, DSCAML1, DSG2, DTNB, DTNBP1, DTX1, DTX4, DTYMK, DUSP22, DUSP29, DYM, DYSF, E2F3, EBF1, EBF4, EBPL, ECI1, ECT2L, EDA, EDAR, EDEM1, EDIL3, EEA1, EEF1AKMT1, EEF1AKMT2, EEFSEC, EEPD1, EFCAB11, EFHC1, EFL1, EFNA3, EFNA5, EGFL7, EGFLAM, EGFR, EHBP1, EHBP1L1, EHD1, EHD4, EHMT1, EIF4E3, EIF4EBP2, EIF4ENIF1, ELAVL2, ELF2, ELFN1, ELL, ELMO1, ELMO2, ELP2, EMC1, EMID1, EML1, EML5, EN2, ENDOD1, ENOX1, ENPP4, ENTPD5, ENTREP2, ENTREP3, EPAS1, EPB41, EPB41L2, EPB41L3, EPB41L4A, EPHA1, EPHA5, EPHB1, EPHB2, EPHB3, EPHX1, EPN1, EPN2, EPO, EPOP, EPS15L1, EPS8L1, EPS8L2, EPX, ERFE, ERI3, ERICH3, ERICH4, ETS1, ETV2, ETV5, EVA1B, EVI5L, EVL, EVPL, EXOC2, EXPH5, EXT1, EXT2, F10, F11, F2RL1, FAAH, FAAP100, FADS3, FAH, FAIM2, FAM110A, FAM114A1, FAM120A, FAM163B, FAM167A, FAM184B, FAM193B, FAM217A, FAM222A, FAM229A, FAM3B, FAM43A, FAM43B, FAM50B, FAM78B, FAM89A, FANCA, FANCC, FANCI, FANK1, FARS2, FAT3, FBLL1, FBLN1, FBN1, FBN2, FBN3, FBXL17, FBXL4, FBXO21, FBXO25, FBXO33, FBXO7, FCER1A, FCGBP, FCHSD1, FCMR, FCRL3, FCRL4, FDFT1, FER, FER1L6, FES, FFAR4, FGD3, FGD6, FGF10, FGF13, FGF16, FGF2, FGGY, FHIP1A, FHIT, FHL1, FHOD3, FIBCD1, FIGNL1, FIGNL2, FKRP, FLT3, FMC1, FNDC1, FNDC11, FNDC3B, FNTB, FOSL1, FOXD2, FOXF2, FOXK1, FOXP1, FOXP3, FOXP4, FPGS, FRAS1, FREM2, FRMD4A, FRMD4B, FRMPD1, FRMPD3, FRMPD4, FSTL3, FTO, FUBP3, FYB1, FYN, FZD10, FZD5, GAB3, GABBR2, GABPB1, GABRA4, GABRG3, GALNT10, GALNT13, GALNT14, GALNT16, GALNT6, GALNT9, GALNTL6, GAN, GAPDHS, GARIN1A, GARIN3, GARIN4, GARRE1, GARS1, GAS2, GAS2L1, GAS6, GAS7, GATA3, GATA5, GATA6, GATAD2A, GATD1, GCK, GCNA, GDI1, GFOD1, GFRA4, GFRAL, GFY, GGN, GIT2, GJB6, GLB1, GLI2, GLI3, GLI4, GLIS2, GLP2R, GLRA1, GLYCTK, GMDS, GMEB2, GNA11, GNA12, GNA13, GNAO1, GNB1, GNB1L, GNG12, GNG2, GNG7, GOLGA3, GOLIM4, GOLM1, GOLPH3, GP1BB, GPATCH1, GPBAR1, GPBP1L1, GPC3, GPC6, GPD2, GPLD1, GPR107, GPR153, GPR157, GPR35, GPR37, GPR4, GPR75, GPRC5A, GPSM1, GRAMD1B, GRAP, GREB1, GREM1, GREM2, GRIA2, GRIA3, GRIA4, GRID2, GRIK2, GRIK3, GRIK4, GRIN1, GRIN2A, GRIN2B, GRIN2C, GRIN2D, GRK2, GRK3, GRK5, GSE1, GSTO2, GTF3C5, GTPBP2, GUCY2D, GULP1, GXYLT1, GYPC, GZF1, HADH, HBM, HCFC1, HCFC2, HCN2, HCN4, HDAC11, HDAC4, HDAC5, HDDC2, HDLBP, HDX, HEATR4, HEATR5B, HEBP1, HECW1, HELZ, HERC3, HERC5, HES6, HEXA, HEYL, HIC1, HIF3A, HINFP, HIP1, HIVEP1, HIVEP3, HK1, HLF, HMGA2, HMGB3, HMX1, HMX3, HNRNPU, HNRNPUL1, HOMER2, HOMER3, HOPX, HOXA11, HOXA2, HOXB5, HOXB6, HOXC4, HOXC6, HPCAL4, HPRT1, HPS1, HPSE2, HRH3, HS1BP3, HS3ST5, HSD11B1L, HSD17B1, HSD17B7, HSF2BP, HSPA6, HSPB2, HSPBP1, HTR1E, HTR1F, HTR4, HTRA1, HTT, HYKK, IARS1, ICA1, ICAM5, IDI1, IFFO2, IFI30, IFNAR1, IFT140, IFT38, IFT46, IGDCC4, IGF1R, IGF2BP1, IGF2R, IGFBP4, IGFBP6, IGFBPL1, IGSF10, IKZF1, IKZF2, IL11, IL12RB1, IL15RA, IL16, IL17RB, IL17RC, IL1RAPL1, IL1RAPL2, IL20RA, IL34, IL3RA, IL4I1, IL6R, ILDR1, ILRUN, IMMP2L, IMPA2, ING1, INO80C, INPP4A, INPP5A, INPP5B, INPP5D, INPPL1, INSC, INSM2, INSR, INTS2, INTS6, IQANK1, IQGAP2, IQSEC2, IQSEC3, IRF2, IRF6, IRGQ, IRS2, IRX2, IRX6, ISG20L2, ISM1, ISYNA1, ITFG1, ITGA7, ITGA9, ITGB1, ITGB2, ITGB4, ITPKB, ITPR1, ITPRIPL1, ITSN1, IZUMO4, JADE1, JADE3, JAKMIP1, JAML, JDP2, KALRN, KANK1, KANK3, KANSL2, KANSL3, KATNIP, KAZALD1, KBTBD11, KBTBD12, KBTBD13, KCNAB1, KCNC2, KCNC4, KCND1, KCND2, KCND3, KCNE2, KCNF1, KCNG3, KCNH1, KCNH2, KCNIP4, KCNJ12, KCNJ16, KCNJ4, KCNK10, KCNN1, KCNN3, KCNN4, KCNQ1, KCNQ5, KCNT2, KCP, KCTD1, KCTD16, KCTD17, KCTD6, KDM1A, KDM1B, KDM2B, KDM4C, KDM6A, KDM6B, KDM7A, KDM8, KHDRBS2, KHSRP, KIAA0040, KIAA0513, KIAA0930, KIAA1191, KIAA1210, KIAA1549L, KIF17, KIF1A, KIF1C, KIF26A, KIF26B, KIF4A, KIF5B, KIF6, KIRREL3, KIT, KLF14, KLF16, KLF2, KLF7, KLHDC8B, KLHL1, KLHL13, KLHL18, KLHL25, KLHL29, KLHL32, KLHL34, KLRG1, KMT5B, KNDC1, KPNA3, KRAS, KRI1, KRT71, KRT72, KRT77, KRT80, KSR1, KSR2, KTN1, L3MBTL3, L3MBTL4, LAIR1, LAMA5, LAMC1, LAMC2, LAMTOR3, LAPTM4B, LAPTM5, LARGE1, LARGE2, LARS2, LATS2, LCORL, LCT, LDAH, LDB3, LDLRAD3, LDLRAP1, LDOC1, LETM1, LGI2, LGR6, LHFPL6, LIFR, LIMA1, LIMD1, LIMK2, LIMS2, LIN52, LIN54, LINGO1, LINGO2, LIPA, LIPC, LMF1, LMNA, LMNB2, LMO7, LMTK1, LMX1A, LMX1B, LNPK, LNX1, LOXHD1, LOXL1, LOXL2, LPAR1, LPAR5, LPGAT1, LPO, LPP, LRBA, LRCH1, LRGUK, LRIG1, LRP1, LRP1B, LRP5, LRRC1, LRRC10B, LRRC20, LRRC3B, LRRC42, LRRC56, LRRC8C, LRRC8D, LRRFIP1, LRRN1, LRRN4, LRSAM1, LRTM2, LSAMP, LSM14B, LSM6, LTBP3, LTBP4, LUZP1, LYSMD2, LYZ, LZTS3, MAB21L4, MACF1, MACROD1, MAD1L1, MAGI1, MAGI2, MAK, MAL, MALRD1, MAML1, MAML3, MAMLD1, MAN1C1, MAOA, MAP1B, MAP2, MAP2K4, MAP3K11, MAP3K12, MAP3K15, MAP4K1, MAPK11, MAPK14, MAPK15, MAPK1IP1L, MAPK7, MAPK9, MARCHF11, MAS1, MASP1, MAST1, MAST2, MAST3, MATR3, MAZ, MBD5, MBNL2, MBOAT7, MBP, MBTPS1, MCAM, MCC, MCF2L, MCF2L2, MCM9, MCMDC2, MCOLN2, MCPH1, MCRIP1, MCTP1, MDGA2, MDK, ME2, MECOM, MED12L, MEDAG, MEF2A, MEGF11, MEGF6, MEGF8, MEIS1, MEIS2, MEST, METTL21C, MFN2, MFNG, MGAM, MGLL, MGMT, MGST1, MIB2, MID1, MID1IP1, MIDN, MIER2, MIIP, MINDY1, MINDY2, MIPEP, MKS1, MKX, MLLT1, MLLT10, MLLT3, MLLT6, MME, MMP2, MMP20, MMP25, MN1, MND1, MNMIP1, MNS1, MNT, MOB2, MOB3A, MOB3B, MOG, MOK, MON1A, MORN1, MORN3, MOSPD2, MPDU1, MPND, MPO, MPP3, MPPED1, MPRIP, MRC1, MRM2, MROH1, MRPL14, MRPL39, MRPS2, MRPS7, MRPS9, MRS2, MRTFA, MRTFB, MSH6, MSI2, MSRA, MSX1, MT-ATP6, MT-ATP8, MT-CO1, MT-CO2, MT-CO3, MT-CYB, MT-ND1, MT-ND2, MT-ND3, MT-ND4, MT-ND4L, MT-ND5, MT-ND6, MTHFD1, MTHFD2L, MTMR7, MTOR, MTUS1, MTUS2, MUC19, MUC2, MUC3A, MUC5B, MUC6, MVB12B, MXRA8, MYBL1, MYH10, MYH13, MYH15, MYH7B, MYLIP, MYLK3, MYLK4, MYO16, MYO1C, MYO1H, MYO5B, MYO9B, MYOD1, MYPOP, MYRF, MYRIP, MYT1L, N4BP2, NAA25, NAALADL1, NACC2, NADK, NAGS, NALF1, NAP1L5, NAPEPLD, NARS1, NAV1, NAV2, NAV3, NBAS, NBEAL2, NCAM1, NCAPH, NCEH1, NCMAP, NCOA7, NCOR2, NDEL1, NDFIP1, NDN, NDP, NDST1, NDUFAF7, NDUFS4, NDUFS8, NEDD4, NEDD9, NEFL, NEK10, NEK11, NELFA, NELL1, NEURL3, NEURL4, NEUROG3, NF1, NFASC, NFAT5, NFATC1, NFATC2, NFE2L2, NFE2L3, NFIA, NFIC, NHS, NIBAN1, NIBAN2, NIFK, NIM1K, NIN, NIP7, NKAPL, NKD1, NKX3-2, NLGN4X, NLRC5, NLRP6, NMNAT2, NNT, NOL3, NOL4L, NOP56, NOS2, NOSIP, NOTCH1, NOXA1, NPAS1, NPAS2, NPHP4, NPHS2, NPR1, NPR3, NPTX1, NPY1R, NPY2R, NR2C2, NR2F6, NR4A3, NR5A1, NRCAM, NRDE2, NREP, NRG2, NRIP1, NRIP3, NRK, NRTN, NRXN1, NRXN2, NRXN3, NSD1, NSD2, NT5C, NT5C3B, NTM, NTN1, NTN3, NTNG2, NTRK2, NUAK2, NUB1, NUDCD3, NUMBL, NUP153, NUP210, NUP210L, NVL, NWD2, NXNL2, NXPH1, NXPH4, NYX, OAS3, OBSCN, OCIAD2, OCLN, ODAD1, ODAD3, ODF4, OGDH, OGFR, OLFM1, OOEP, OPA3, OPHN1, ORAI2, OSBPL10, OSBPL5, OTOL1, OTUB1, OTUD5, OTUD7A, OXR1, OXSR1, OXTR, P2RX3, P2RY2, P2RY8, PACSIN2, PADI1, PAFAH2, PAG1, PAK2, PAK3, PAK4, PALM3, PAM, PANK1, PAOX, PAPLN, PAPPA, PAPSS1, PAPSS2, PARD6G, PARK7, PARM1, PARN, PARP10, PARP16, PARVB, PATJ, PAX1, PAX2, PAX7, PAX9, PBX1, PBX2, PCARE, PCBD2, PCDH10, PCDH15, PCDH17, PCDH7, PCDH9, PCED1B, PCID2, PCNT, PCNX1, PCSK1N, PCSK5, PCYT1A, PDCD7, PDE3B, PDE6B, PDE8A, PDE9A, PDGFA, PDGFC, PDGFD, PDIK1L, PDK2, PDK3, PDPR, PDXK, PDZD2, PECR, PEG10, PEG3, PEMT, PER2, PERP, PEX14, PFAS, PFKFB3, PGAM2, PGBD5, PGLYRP2, PGRMC1, PHACTR1, PHAX, PHC2, PHF1, PHF13, PHF14, PHF2, PHF21A, PHLDB2, PHLPP1, PI16, PIBF1, PID1, PIEZO1, PIK3AP1, PIK3CD, PIK3IP1, PIM1, PIP4K2A, PIP4K2B, PIP5K1B, PIP5KL1, PIR, PITPNC1, PITPNM3, PITX3, PKD1, PKDCC, PKM, PKNOX2, PLA2G10, PLAGL1, PLCB1, PLCB4, PLCL2, PLD5, PLEC, PLEKHA7, PLEKHD1, PLEKHG1, PLEKHS1, PLIN1, PLP2, PLPP4, PLPPR3, PLPPR4, PLXDC2, PLXNA1, PLXNA2, PLXNA3, PLXNB2, PLXNB3, PM20D2, PMEPA1, PNPLA1, PNPLA3, PNPLA6, PNPLA7, POC1B, POFUT2, POFUT3, POFUT4, POGLUT3, POLQ, POLR1A, POLR2H, POLR3E, PORCN, POU2AF3, POU2F2, POU3F4, PP2D1, PPA1, PPA2, PPARA, PPARGC1B, PPDPF, PPFIA3, PPM1H, PPM1K, PPM1L, PPM1N, PPP1R13B, PPP1R14A, PPP1R14B, PPP1R37, PPP1R3F, PPP1R7, PPP1R9A, PPP1R9B, PPP2CB, PPP2R3A, PPP2R3B, PPP2R5C, PPP2R5E, PPP6R1, PPP6R3, PRAG1, PRAME, PRDM11, PRDM15, PRDM16, PRELID2, PRELID3A, PRG2, PRICKLE1, PRICKLE2, PRIMPOL, PRKAR2B, PRKCA, PRKCB, PRKCE, PRKCH, PRKCZ, PRKN, PRKX, PRMT8, PROSER2, PRPS1, PRPS2, PRPSAP1, PRR5L, PRRC1, PRRT4, PRSS12, PRTFDC1, PRTG, PRUNE2, PSD3, PSEN2, PSMA5, PSMB11, PSMC1, PSMG1, PTF1A, PTGDR2, PTGER4, PTGR3, PTPMT1, PTPN13, PTPN14, PTPN23, PTPRCAP, PTPRD, PTPRE, PTPRG, PTPRN, PTPRN2, PTPRR, PTPRS, PTPRT, PTPRU, PTRH1, PTX3, PVALB, PVR, PXDN, PXK, PXMP2, PXYLP1, PYGL, PYGM, PYGO1, PYY, QRICH2, QTGAL, RAB11FIP2, RAB22A, RAB27B, RAB3IL1, RAB40C, RAB6B, RAB9A, RABGEF1, RAC1, RAD54L, RADIL, RADX, RAE1, RAI1, RAI2, RALGAPA1, RALYL, RAMAC, RAMP3, RAP1GAP2, RAPGEF1, RAPGEF4, RARA, RARB, RASAL2, RASAL3, RASEF, RASGRF1, RASGRP1, RASGRP2, RASGRP3, RASSF2, RASSF8, RBFOX1, RBFOX3, RBL1, RBM19, RBM47, RBMS1, RBPMS2, RCAN2, RCBTB2, RCOR2, REEP5, RERE, RETN, RETREG1, RFTN1, RFX2, RFX4, RFX8, RGL1, RGMA, RGS10, RGS11, RGS12, RGS3, RGS6, RHBDL3, RHEB, RHOBTB1, RHOBTB3, RHOC, RHOJ, RIDA, RIMBP2, RIMKLB, RIMS1, RIN2, RIN3, RING1, RIOX2, RIPOR2, RLIM, RNASEH2A, RNASEK, RNF10, RNF121, RNF128, RNF144A, RNF150, RNF166, RNF19B, RNF213, RNF214, RNF216, RNF217, RNF222, RNFT2, ROBO1, ROBO2, ROCK2, ROPN1L, ROR2, RORB, RORC, RP2, RPH3A, RPH3AL, RPL13A, RPL3, RPL35, RPP38, RPTOR, RPUSD1, RREB1, RSPH1, RSPH14, RSPO3, RTF1, RTKN, RTN1, RTN2, RUNX1, RUNX1T1, RUNX2, RYR1, S1PR1, S1PR5, SACK1H, SACM1L, SAMD4B, SAMD7, SAP30BP, SARDH, SARM1, SASH1, SATB2, SAXO2, SAXO5, SBK1, SBNO1, SCAF8, SCAPER, SCARA3, SCARB1, SCARF2, SCCPDH, SCD5, SCG5, SCML1, SCML4, SCN3B, SCN8A, SCTR, SCYL3, SDCCAG8, SDE2, SDHAF2, SDK1, SELENOO, SEMA3G, SEMA4B, SEMA4C, SEMA4D, SEMA4F, SEMA5B, SEMA6C, SEMA6D, SEPTIN14, SEPTIN8, SEPTIN9, SERGEF, SERPINA12, SERPINB9, SERTAD2, SESN3, SETD6, SEZ6L, SFRP1, SGCD, SGCE, SGCZ, SGMS1, SGPP2, SGSM2, SH2B1, SH2D4A, SH3BP4, SH3BP5, SH3KBP1, SH3PXD2A, SH3PXD2B, SH3TC2, SHANK1, SHANK2, SHB, SHC2, SHC3, SHCBP1L, SHD, SHISA9, SHOX, SHROOM2, SHROOM3, SHROOM4, SHTN1, SIAH2, SIK3, SIPA1L2, SIRPA, SIRT2, SIX1, SIX2, SLA, SLBP, SLC13A1, SLC16A12, SLC16A6, SLC17A7, SLC18A2, SLC19A1, SLC1A1, SLC1A2, SLC20A2, SLC22A23, SLC22A4, SLC22A5, SLC23A2, SLC25A25, SLC25A43, SLC25A48, SLC25A6, SLC27A1, SLC27A4, SLC29A1, SLC29A3, SLC2A1, SLC2A9, SLC30A7, SLC30A8, SLC34A3, SLC35B4, SLC35F3, SLC37A1, SLC38A1, SLC39A11, SLC43A3, SLC44A1, SLC44A5, SLC46A2, SLC4A2, SLC4A8, SLC4A9, SLC5A11, SLC5A9, SLC66A2, SLC66A3, SLC6A7, SLC7A2, SLC9A3, SLC9D1, SLCO3A1, SLCO4A1, SLCO5A1, SLIT1, SLITRK5, SLX9, SMAD4, SMARCA2, SMARCD3, SMC3, SMIM15, SMIM19, SMO, SMPD3, SMTNL2, SND1, SNN, SNRK, SNTB1, SNURF, SNX17, SNX18, SNX24, SNX33, SNX9, SOCS1, SOCS5, SOCS7, SOD3, SORBS1, SORBS2, SORCS1, SORCS2, SORCS3, SORL1, SOST, SOWAHD, SOX3, SOX9, SP100, SPARC, SPATA6, SPECC1L, SPI1, SPIN1, SPINT2, SPIRE1, SPMIP7, SPNS3, SPRING1, SPTA1, SPTBN4, SRCIN1, SRD5A1, SRD5A3, SREBF1, SRGN, SRP9, SRPK2, SRSF6, SRSF9, SSBP2, SSBP3, SSH1, SSPN, SSR1, SSTR1, ST3GAL1, ST3GAL3, ST3GAL5, ST6GAL1, ST6GALNAC2, ST6GALNAC3, ST6GALNAC5, ST8SIA3, ST8SIA5, STAG1, STAR, STARD8, STBD1, STIM2, STK10, STK32A, STK33, STK39, STK4, STN1, STON1, STOX1, STOX2, STRN, STUB1, STUM, STX8, STXBP4, STXBP6, SUGCT, SUGP1, SULF2, SUMO1, SUN1, SUPT3H, SUSD1, SUSD3, SUSD4, SUV39H1, SV2B, SV2C, SVEP1, SWAP70, SYCP3, SYN1, SYNCRIP, SYNDIG1L, SYNE1, SYNE3, SYNGR1, SYNGR3, SYNJ2, SYS1, SYT1, SYT13, SYT14, SYT3, SYT7, SYT9, SZRD1, TAB3, TACC1, TACC2, TACR1, TACR2, TAF1, TAF3, TAF4, TAF6, TAFA1, TAFA5, TALDO1, TAOK1, TBC1D13, TBC1D14, TBC1D22A, TBC1D2B, TBC1D8, TBL1X, TBX15, TBX20, TBXA2R, TCAF1, TCEAL1, TCERG1L, TCF20, TCF25, TCF7L2, TCFL5, TCHP, TDRD9, TEF, TENM2, TENM3, TENM4, TENT4B, TERF2, TESMIN, TEX29, TFCP2L1, TFDP1, TFE3, TFEB, TFIP11, TG, TGFBI, TGIF1, TGIF2, TGIF2LX, TGM6, TH, THBS4, THSD7A, TIAM1, TIAM2, TIFA, TIGD5, TIMP2, TIPE3, TKFC, TLE1, TLE7, TLNRD1, TM6SF2, TMC6, TMCC3, TMED10, TMEFF2, TMEM107, TMEM119, TMEM123, TMEM131L, TMEM132D, TMEM132E, TMEM147, TMEM14A, TMEM164, TMEM200B, TMEM204, TMEM223, TMEM53, TMEM59L, TMEM63A, TMEM63B, TMEM63C, TMEM91, TMPRSS11D, TMPRSS2, TMPRSS5, TMPRSS7, TMPRSS9, TNFRSF4, TNKS2, TNR, TNRC6C, TNS1, TOM1L2, TOR1A, TOX2, TP53BP1, TP53BP2, TP53I13, TP73, TPBG, TPCN1, TPH2, TPP2, TPPP3, TPST1, TPST2, TRAF2, TRAF3, TRAF4, TRAM2, TRAPPC10, TRAPPC11, TRAPPC14, TRDMT1, TRERF1, TRIL, TRIM3, TRIO, TROAP, TRPC4, TRPC5, TRPC6, TRPM2, TRPM4, TRPM8, TRPV2, TRPV3, TRPV6, TRRAP, TSC22D3, TSGA10, TSHZ2, TSHZ3, TSLP, TSNARE1, TSPAN18, TSPAN2, TSPAN4, TSPAN6, TST, TTBK1, TTC19, TTC28, TTC39C, TTF2, TTLL11, TTYH1, TTYH2, TUBB1, TUBB6, TWIST2, TXNRD2, TYR, TYSND1, UBA1, UBAC1, UBAC2, UBALD1, UBASH3B, UBE2D2, UBE2D3, UBE2F, UBE2G2, UBE2O, UBE3C, UBL3, UBR5, UBXN11, UBXN6, UGT8, ULK4, UMODL1, UNCX, UPK1A, UROS, USH2A, USP10, USP12, USP2, USP20, USP27X, USP34, USP40, USP49, UST, UTS2R, UXS1, VAC14, VANGL1, VANGL2, VAPB, VASH1, VAV2, VAV3, VEPH1, VGLL2, VILL, VIPR1, VIPR2, VIT, VOPP1, VPS13A, VPS13B, VPS13D, VPS33B, VPS35L, VPS37C, VPS37D, VPS51, VPS53, VSIG8, VSTM4, VWA2, VWA5A, VWA5B2, VWA8, VWCE, VWDE, WASHC1, WBP2NL, WDFY2, WDFY4, WDR20, WDR27, WDR35, WDR88, WDR97, WFS1, WHAMM, WHRN, WIPF3, WNK2, WNT11, WNT3A, WNT5A, WNT6, WNT8B, WWOX, WWP2, XKR5, XPNPEP2, XRCC4, XRRA1, YBX2, YIF1B, YJU2, YPEL1, YPEL3, YWHAH, ZAR1, ZBTB10, ZBTB17, ZBTB2, ZBTB38, ZBTB4, ZBTB45, ZBTB7B, ZBTB7C, ZC3H12D, ZC3H18, ZC3H3, ZC3H7B, ZC3HAV1L, ZCCHC14, ZDBF2, ZDHHC1, ZDHHC17, ZEB2, ZFAND1, ZFAND6, ZFAT, ZFHX2, ZFHX3, ZFHX4, ZFP41, ZFPM1, ZFR, ZFX, ZFYVE28, ZIC1, ZIC2, ZIC4, ZMIZ1, ZNF185, ZNF215, ZNF239, ZNF286A, ZNF354C, ZNF365, ZNF367, ZNF407, ZNF423, ZNF503, ZNF516, ZNF521, ZNF536, ZNF618, ZNF652, ZNF668, ZNF703, ZNF704, ZNF71, ZNF713, ZNF74, ZNF75D, ZNF768, ZNF84, ZPBP, ZPBP2, ZSCAN1, ZSCAN10, ZSCAN12

Column: ECE3-15-e72283-s002.xlsx-Table_S12-Unnamed_1
Genes (722): ABCC4, ABCD1, ABI2, ACO1, ACSL4, ACTG1, ADAM17, ADAMTS2, ADCY2, ADGRE1, ADGRL4, ADGRV1, ADORA2A, ADSS2, AGAP1, AGAP3, AIFM2, AK3, AKAP13, AKAP5, ALDH1A3, ALDH2, ALDH7A1, ALG13, ALKAL2, ALOX12, AMPD3, ANKRD11, AP1B1, AP3D1, AP5B1, APBA1, AQP5, ARFGEF3, ARHGEF1, ARHGEF18, ARHGEF25, ARHGEF3, ARK2C, ARL4C, ARSH, ASAP3, ASCL1, ASPNAT, ATG4B, ATOH1, ATP11A, ATP1A3, ATP6V1C2, ATXN2L, ATXN3, B3GNT8, BACH2, BAG5, BAZ1B, BBOF1, BBS5, BCOR, BCORL1, BHMT2, BLVRB, BMP7, BMPER, BOD1, BPIFC, BRD2, BRWD1, CA10, CACNA1B, CACNA1G, CAMK2N1, CAMTA2, CAPN15, CAPRIN1, CAPZB, CARMIL3, CATSPERT, CBFA2T3, CBLN2, CCDC120, CCDC148, CCDC42, CCDC92, CCNA1, CCNL2, CCR6, CD151, CDC42EP1, CDH11, CDH8, CDK18, CDK20, CDK5R1, CDR2L, CDX2, CELF2, CELF4, CELF6, CEP43, CERCAM, CERS2, CFAP45, CFP, CHFR, CHI3L1, CHKA, CHL1, CHRDL1, CHRM3, CHRM4, CHRNB1, CHST12, CHTF18, CIB2, CIMIP2B, CLCN2, CLDN11, CLIP4, CLSTN1, CMTM4, CNKSR2, CNOT6L, CNR1, CNTNAP1, COL13A1, CORIN, CPNE7, CPZ, CRABP2, CRELD1, CTSD, CTU2, CUEDC1, CXCL16, D2HGDH, DACT2, DAG1, DAGLA, DAPP1, DAW1, DCXR, DDR1, DGKZ, DIAPH1, DIXDC1, DMGDH, DMRT3, DNAAF6, DNAH2, DOCK9, DOK7, DPYSL3, DRD4, DST, DTNBP1, DUSP10, DYNLL1, EBF3, EDF1, EFCAB12, EFNA1, EFNA5, EGFL6, EGR3, EHMT1, EIF4ENIF1, EIF5A, ELAVL2, ELMO2, ENDOD1, EPHA5, EPN1, ERICH4, ERRFI1, ESX1, EVA1B, EVC, EXD3, EYA4, F2R, F2RL1, FAIM2, FAM163B, FAM168B, FAM193B, FANK1, FAR1, FAT1, FCHSD1, FER1L5, FFAR4, FGD3, FGGY, FIGNL1, FKRP, FLNA, FLYWCH1, FN1, FNDC11, FOXI2, FOXO4, FOXO6, FOXP4, FXR2, FYRD1, FZD5, FZD9, GAA, GAB3, GABPB1, GABRA4, GABRB2, GABRG3, GALNT6, GATA3, GATD1, GHSR, GJB6, GLI2, GLIS2, GMEB2, GNA13, GNB1, GOLGA3, GPR135, GPR153, GPR4, GPR78, GPRIN1, GREM2, GRIA2, GSTO2, GTPBP2, GXYLT1, HACL1, HAPLN4, HDAC11, HEBP1, HECTD2, HEYL, HIVEP1, HMX1, HOMER3, HOPX, HOXB6, HOXC6, HPRT1, HSD11B1L, HSPA6, HSPG2, HTR1F, HYKK, ICOSLG, IFNAR1, IFT25, IKZF1, IL17C, IL1RAPL1, IL1RAPL2, IL34, IMPA2, INSM1, INSR, INSRR, IRF2BP1, IRF7, IRX2, ISM1, ITGB1, ITGB4, ITPR2, ITPR3, IZUMO4, JADE1, JSRP1, KANK3, KANSL3, KAT6A, KCNA3, KCNE1, KCNF1, KCNG3, KCNH3, KCNJ4, KCTD12, KCTD17, KDM4C, KIAA0040, KIF1A, KIF20B, KIT, KLHL10, KLHL34, KLHL35, KNDC1, KRAS, KRI1, KSR2, LAPTM4B, LARP4, LCN12, LCORL, LDOC1, LEMD1, LGR6, LIMA1, LIN54, LINGO2, LMX1B, LPAR1, LPP, LRRC10B, LRRC32, LRRC3B, LRRC47, LRRC56, LRRN1, LRTM2, LY6E, LY6H, LYPD4, LZTS3, MAD2L1, MAJIN, MAL, MAN2A2, MAP2K3, MAP4K4, MAPK15, MAPKAPK2, MAST3, MATR3, MCF2L, MCF2L2, MDK, MEIOB, MEIS2, MEST, METTL25B, MIB1, MICOS13, MIER2, MKS1, MLLT10, MME, MND1, MOB2, MOB3A, MOB3B, MPHOSPH9, MPP3, MPPED1, MPST, MRPL14, MRPS2, MRPS26, MT-ATP6, MT-ATP8, MT-CO1, MT-CO2, MT-CO3, MT-CYB, MT-ND1, MT-ND2, MT-ND3, MT-ND4, MT-ND4L, MT-ND5, MT-ND6, MTMR7, MUS81, MXRA8, MYBL1, MYBL2, MYL5, MYO6, MYRIP, N4BP2, NACC2, NALF2, NAV1, NBPF12, NCOR2, NDP, NDUFS6, NECTIN3, NEDD4, NEK6, NFAT5, NFATC1, NFATC2, NFYB, NGF, NIFK, NIN, NOL4, NOVA1, NPTX1, NPY1R, NPY2R, NR5A1, NRIP3, NRN1, NRTN, NRXN2, NSD1, NSG1, NSUN2, NTM, NTRK2, NUB1, NUMBL, NUP210, NXPH1, OCIAD2, OCLN, OLFM1, OSBP2, OSBPL3, OTUB1, P2RY2, PACSIN1, PAOX, PAPLN, PAQR7, PARK7, PATJ, PCBD2, PCDH10, PCDH15, PCDH19, PCSK7, PDE8A, PDE9A, PDGFC, PDIK1L, PDK3, PDX1, PDXK, PECR, PEG10, PGBD5, PHF12, PHF2, PHF21B, PHLDB2, PIK3R5, PIP4K2A, PIP5KL1, PITPNM2, PKDCC, PKNOX2, PLEC, PLP2, PLXNA3, PLXNB2, PLXNB3, PLXNC1, PMS2, PNPLA6, PODXL, POLE, POLR2H, POU2AF3, POU2F2, POU3F3, POU4F2, PPDPF, PPM1A, PPM1N, PPP1R12A, PPP1R14B, PPP6R1, PRAME, PRDM13, PRDX2, PRICKLE1, PRICKLE2, PRIMA1, PRKCZ, PRKX, PRPSAP1, PRR35, PRRC1, PRSS12, PRUNE2, PSD4, PTGFR, PTGR3, PTPMT1, PTPN12, PTPN13, PXDC1, PXMP2, PYCR2, QSOX1, RAB11FIP2, RAB40C, RAB9A, RADX, RAI2, RALYL, RANBP3, RASAL2, RASGRP1, RASGRP2, RASSF7, RASSF8, RASSF9, RBM46, RELA, REST, RETREG1, RFFL, RFX2, RGL3, RGS10, RGS11, RGS12, RHOA, RHOC, RIOX2, RIPOR2, RNF187, RNF214, ROCK2, RPL3, RPUSD1, RRM2B, RSPH1, RTF1, RTKN, RTN2, RUFY1, RUFY4, SAMD4A, SAT1, SATB2, SAXO4, SCAF11, SCAMP2, SCN2B, SDC4, SEC14L5, SEMA4C, SENP6, SEPTIN9, SERPINA4, SERTAD3, SET, SFT2D2, SGCE, SH2D7, SH3BP5L, SHCBP1L, SHD, SHMT2, SIK1, SLC16A2, SLC16A5, SLC16A6, SLC19A1, SLC20A2, SLC22A4, SLC25A13, SLC25A15, SLC27A5, SLC29A3, SLC6A12, SLITRK5, SMG1, SMIM15, SMIM19, SMO, SOCS6, SOHLH1, SORBS3, SORCS1, SOX3, SPHK1, SPI1, SPIN1, SPINDOC, SPTBN4, STAG2, STARD8, STAU1, STBD1, STC2, STMN1, STOM, STON2, STOX2, STXBP1, STXBP6, SULF2, SUV39H1, SVEP1, SYCE2, SYCP3, SYN1, SYNCRIP, SYNDIG1L, SYNPO, SYT14, SZRD1, TAB3, TAF4, TAF6, TARBP2, TBC1D2B, TBX20, TBX6, TCEAL3, TCTA, TEAD4, TENM2, TERT, TESK1, TEX35, TFE3, TGFBR3, TGIF2, THBS4, TK2, TLCD3A, TLE1, TLNRD1, TMC6, TMC8, TMED3, TMEM164, TMEM169, TMEM18, TMEM187, TMEM200C, TMEM223, TMEM250, TMEM52, TMEM63C, TMEM65, TMEM91, TMIE, TNNI3, TOR1A, TOR3A, TOX2, TP53I13, TPPP3, TRAF2, TRAF3, TRAF4, TRAPPC10, TREML2, TRIB3, TRIM3, TRMU, TRPC4, TSC22D3, TSGA10, TSHZ3, TSR1, TSSK3, TTC16, TTC19, TUBB6, TUT4, TYK2, TYW2, UBE2D2, UBE2M, UBE2O, UPB1, USP13, USP2, VDAC3, VGLL2, VILL, VPS26C, VTN, VWA5B2, WDR5B, WEE1, WNT10A, WSB1, XKR4, XPO1, XYLT2, YWHAH, ZBTB10, ZBTB33, ZC3H7A, ZDBF2, ZER1, ZFAND1, ZFAND2A, ZFAND2B, ZFAND3, ZFAND4, ZFP36L2, ZFX, ZIC2, ZMYND15, ZNF185, ZNF215, ZNF286A, ZNF326, ZNF367, ZNF516, ZNF521, ZNF536, ZNF621, ZNF71, ZNF75D, ZNF84, ZNHIT3, ZP1, ZPBP2, ZSCAN1, ZSWIM6, ZSWIM7, ZYX
